Paper: PMC8487476
Gene lists read by software from the paper's tables and supplementary files (Rummagene). Names were converted to human gene symbols, whatever the organism studied; row order is not kept.

Column: 12944_2021_1555_MOESM1_ESM.xlsx-Apolipoprotein_expression-Gene_Name; 12944_2021_Article_1555.nxml--Gene_Symbol
Caption: The datasets used in the current study are available as Supplemental Table-**1**  Additional file 1
Genes (21): APOA1, APOA2, APOA4, APOA5, APOB, APOC1, APOC2, APOC3, APOC4, APOD, APOE, APOF, APOH, APOL1, APOL2, APOL3, APOL4, APOL5, APOL6, APOM, APOO

Column: 12944_2021_Article_1555.nxml--Proteins
Caption: The association of the seven apolipoproteins with HRT parameters are recorded in Table **4**  Apolipoproteins significantly correlated with clinical parametersCorr.OCT ParametersAPOC3APODHRT ParametersAPOA1APOA2APOHAPOE
Genes (6): APOA1, APOA2, APOC3, APOD, APOE, APOH
